Gene lists read by software from the paper's tables and supplementary files (Rummagene). Names were converted to human gene symbols, whatever the organism studied; row order is not kept.

Genes (5): CD63, CD81, CD82, FUS, TSG101
Column: JCSM-13-1385.nxml--Unnamed_0
Caption: PrimersCD81Rev primerCD63CD82RAB5bTSG101FUS

Genes (48): APEX1, ASPH, CALR, CAPZA1, CETN2, CHI3L1, COL22A1, COL5A1, CST3, DNAJC3, DPYSL2, EEF1B2, ENO2, FNDC1, GOLGA3, H4C1, HDLBP, HNRNPR, HSPA5, KCTD12, KTN1, MAP1B, MYL6, NACA, NID1, NUDC, OAF, P4HB, PA2G4, PDIA3, PDIA4, PFDN1, PLEC, PRDX2, PSMA6, PSMB1, PSMB8, RACK1, RAN, RPL10A, RPL35, RPL5, RPS14, SF3A1, SSB, TLN1, TLN2, TXNDC5
Column: JCSM-13-1385-s002.xlsx-Table_S1-Unnamed_2
Caption: was carried out using the iBind™ Flex Western System and primary antibodies (refer to **Table S2**)  Table S1: Table showing counts of peptides that were observed at consistently higherlevels in exosomes of ALS myotubes compared to healthy controls.Peptides were filtered first to keep those for which the lowest value observed in ALS was greater than the highest value observed in controls, then were ranked by the difference in median values between ALS and controls. Table S2: Table showing counts of peptides that were observed in at least one ALS muscle exosome sample but not in any healthy controls  Click here for additional data file

Genes (417): A2M, AARS1, ACADVL, ACLY, ACTL6A, ADAMTS1, ADD1, ADD3, AHCY, AHSA1, AIMP1, AKAP12, AKAP8L, AKR1B1, ALAD, ALDH1A3, ANGPT1, ANGPTL2, ANP32B, ANPEP, ANTXR1, ANXA11, ANXA4, ANXA5, ANXA7, AP1B1, AP1M1, AP2A1, AP2B1, AP2M1, AP3S1, APEH, API5, APPL1, ARCN1, ARGLU1, ARHGAP1, ARHGDIA, ARPC5L, ASAH1, ASPH, ATP1A1, ATP5F1B, ATP6V1A, ATRN, BAIAP2, BANF1, BCLAF1, BLMH, BMPER, C1QBP, CACNA2D1, CANX, CAPN1, CAPN2, CARS1, CASS4, CAT, CAV1, CBX3, CBX5, CCDC124, CD109, CD44, CD63, CD81, CD82, CD9, CDC42, CDH11, CDV3, CEMIP, CETN2, CFB, CHI3L1, CKAP4, CLIC1, CLIP1, CLMP, CLN5, CLSTN1, CNDP2, COL21A1, COL22A1, COLGALT1, COPA, COPB1, COPB2, COPE, COPG1, COPS2, COPS3, COPS4, COPS6, COPS7A, CPPED1, CPQ, CRISPLD2, CRTAP, CRYZ, CSF1, CSPG4, CST3, CSTF3, CTNNA1, CTNND1, CTSA, CUL3, CUTA, CUX1, CYBRD1, DBNL, DCTN4, DDB1, DDX42, DLD, DLST, DNAJC10, DNAJC3, DNPEP, DPP4, DPP7, DSP, DST, DYNC1I2, ECH1, ECHDC1, ECHS1, ECM2, EEA1, EEF1B2, EIF3F, EIF3H, EIF3K, EIF3L, EIF3M, EIF4G1, EIF5B, EIF6, ENO2, ENPP1, EPB41L2, EPHX1, EPRS1, ERAP1, ERAP2, ERC1, ERH, EVA1B, EXT1, EXT2, EXTL2, FAM20C, FAP, FERMT2, FGF7, FH, FIBIN, FKBP9, G3BP2, GAA, GALC, GALNS, GALNT1, GALNT15, GALNT2, GALNT5, GBA1, GDI1, GDI2, GGT5, GLB1, GLCE, GLG1, GMFB, GMPR2, GNG12, GOLGA3, GOT1, GOT2, GPC2, GPC6, GPI, GPS1, GSTP1, GUSB, GYG1, HARS1, HDLBP, HECTD4, HEXA, HEXB, HGF, HIRIP3, HIVEP2, HK1, HNRNPR, HSBP1, HSD17B4, HSPA13, HSPA4, HTRA3, IDUA, ILF2, IMPDH2, IPO5, IPPK, IQCE, IQGAP1, ITGAV, ITM2B, KANK2, KARS1, KCTD12, KLK15, KTN1, LAMA3, LAMP1, LGMN, LRRFIP2, LRSAM1, LTBP3, LYAR, MAN1A1, MAN2A1, MAN2B2, MANBA, MAPK1, MAT2A, MATR3, MDH1, MEGF8, MESD, METAP2, MIA3, MLPH, MME, MTDH, MTPN, MYLK, NAGK, NAMPT, NAPA, NASP, NCOR1, NEXN, NHERF1, NIBAN2, NIF3L1, NOP56, NPEPPS, NPTN, NPTX2, NQO1, NRP2, NT5E, NUTF2, OAF, OLA1, OLFML1, P4HA2, PAFAH1B1, PAM, PAPPA, PARP4, PCBP2, PDAP1, PDCD6IP, PDE3B, PDE6C, PDGFRB, PDIA5, PDS5B, PEA15, PELP1, PFDN1, PFDN5, PFKP, PLBD2, PLOD2, PLS3, PLTP, PLXDC2, PLXNB2, PML, POGLUT2, POLR1G, PPM1G, PPP1R7, PPP2R1A, PRCP, PRDX4, PRDX5, PRKAR2A, PROS1, PRP4K, PSMA3, PSMA4, PSMA5, PSMB10, PSMB3, PSMB9, PSMC6, PSMD13, PSMD14, PSMD6, PSMD9, PSME1, PTPN23, PTPRK, PYGB, PYGL, QDPR, RAB5C, RAD21, RAI14, RARRES1, RCC1, RCC2, REV1, RNH1, RO60, ROBO1, ROCK2, RPL10A, RPL3, RPL35, RPLP1, RPS11, RPS13, RPS2, RPS24, RPS7, RPS9, RRP9, RUVBL1, RUVBL2, S100A10, SDC4, SDF4, SEC24C, SEC31A, SELENOP, SEMA7A, SERPINB6, SERPINB8, SERPING1, SF3A1, SF3B2, SF3B3, SGSH, SIAE, SIL1, SLAIN1, SLC1A5, SLTM, SMARCC1, SMARCC2, SMOC1, SMPD1, SMS, SNRPB2, SNRPD1, SNRPF, SNX9, SPATA1, SPOCK1, SRGN, SRRM1, SRSF9, SSB, STAG1, STK24, STOM, STRAP, STXBP1, SULF2, SWAP70, SYNCRIP, TALDO1, TENM3, TFG, TFRC, TGFB3, THOP1, THRAP3, TJP1, TKT, TLN2, TMEM67, TOM1, TP53BP1, TSG101, TSN, TSNAX, TTYH3, TXNDC5, TXNRD1, UACA, UBA2, UGDH, UGGT1, UGP2, USO1, VAT1, VCAM1, VIT, VPS26A, VPS35, VTN, WARS1, WNK1, XRCC6, XYLT1, XYLT2, YWHAH, ZC3H13
Column: JCSM-13-1385-s002.xlsx-Table_S2-Unnamed_2

Paper: PMC8978001
